Gene lists read by software from the paper's tables and supplementary files (Rummagene). Names were converted to human gene symbols, whatever the organism studied; row order is not kept.

Genes (716): ACAA2 ACAT2 ACOT7 ACTN4 ACYP1 AEBP1 AHCY AK2 ALAD ALDH7A1 ANAPC11 ANKRD11 ANLN ANP32B ANP32E ANXA5 AP2S1 AP3M2 APEX2 APOBEC3B APPL1 ARHGAP11A ARIH2 ARL13B ARL2 ARL6IP6 ARMC1 ARPC1A ARPC5 ARPP19 ASF1B ASH2L ASPM ATP1B3 ATXN10 AURKA AURKB BANF1 BARD1 BAZ1B BCL2L12 BCL7C BCS1L BEX3 BGN BIRC5 BLM BLOC1S1 BOLA3 BRCA1 BRIX1 BTG3 BUB1 BUB1B BUB3 BUD13 BUD31 C1QTNF2 C1orf174 C1orf21 C1orf35 C21orf58 C2orf69 CACYBP CALM1 CALM2 CALM3 CAMTA1 CAPG CARHSP1 CASP3 CBX5 CCDC14 CCDC167 CCDC34 CCDC77 CCDC88A CCHCR1 CCNA2 CCNB1 CCNB2 CCND3 CCP110 CCT5 CCT6A CDC20 CDC25C CDC45 CDC6 CDCA2 CDCA3 CDCA5 CDCA7 CDCA7L CDCA8 CDK1 CDK4 CDK5RAP2 CDKN3 CENPE CENPF CENPH CENPM CENPN CENPP CENPW CEP135 CEP15 CEP192 CEP295 CEP43 CEP55 CEP57 CEP57L1 CEP78 CFAP20 CFL1 CHAF1A CHAF1B CHCHD2 CHEK1 CHTF18 CIAO2A CISD2 CIT CKAP2 CKAP2L CKAP5 CKB CKLF CKS1B CKS2 CLCC1 CLN6 CNPY3 COMMD2 COMMD4 COPS3 COPS8 COX5A COX8A CPAP CPSF6 CPXM1 CSE1L CSNK1E CSRP1 CSRP2 CSTF2T CTHRC1 CTNNAL1 CYBRD1 CYCS DACT3 DAXX DBF4 DCK DDIAS DDT DDX11 DDX39A DDX46 DEK DEPDC1 DGCR6L DHFR DIAPH3 DKC1 DLGAP5 DNAJA4 DNAJC9 DNALI1 DNMT1 DSN1 DTL DTYMK DUT DYNC2I2 E2F2 E2F7 EBP ECT2 EDNRA EED EEF1B2 EIF2S1 EIF4EBP1 EIF5 EIF5A ELAVL1 ELF2 EMP2 ENO1 ENOPH1 EPM2AIP1 EPS8 ERGIC2 ERH ESCO2 EXO1 EXOSC8 EXOSC9 EZH2 FABP5 FAIM FAM111A FANCD2 FANCG FANCI FANCL FBXO5 FDPS FEN1 FIRRM FKBP3 FN3KRP FOXM1 FUBP1 FUS GABPB1 GGCT GGH GINS2 GLIPR2 GLO1 GLOD4 GMNN GMPS GNAS GNB4 GNG5 GNL1 GPAA1 GPANK1 GPN3 GPSM2 GSTO1 GSTP1 GTSE1 H1-2 H1-3 H2AC12 H2AC14 H2AC17 H2AC20 H2AJ H2AX H2AZ1 H2AZ2 H2BC9 H3C4 H4C3 HADH HAT1 HAUS1 HAUS6 HAUS8 HDAC2 HDGFL3 HEXB HILPDA HJURP HMGB2 HMGB3 HMGN1 HMGN2 HMGXB4 HMMR HNRNPA0 HNRNPA2B1 HNRNPA3 HNRNPAB HNRNPD HNRNPF HNRNPH3 HNRNPR HNRNPUL1 HPF1 HPRT1 HS2ST1 HSPA2 HTATSF1 HYLS1 ID1 ID2 ID3 IDH2 IDI1 IER2 IFT25 ILF3 IMMT IPO7 IPO9 ISG20L2 ITGA4 ITGB1BP1 ITGB3BP KCTD15 KDELR2 KIF11 KIF15 KIF18A KIF18B KIF20A KIF22 KIF23 KIF2A KIF2C KIF4A KIF5B KIFC1 KLHDC3 KPNA2 KPNB1 LBR LDHA LIG1 LIN9 LMF2 LMNB1 LMNB2 LRR1 LRRC42 LSM2 LSM3 LSM4 LSM5 LYAR MACROH2A1 MAD2L1 MAD2L2 MAGOH MAGOHB MATR3 MCM2 MCM3 MCM4 MCM5 MCM6 MCM7 MEA1 MED4 MELK MIS12 MIS18A MLH1 MLLT11 MMD MND1 MORF4L1 MOV10 MPHOSPH6 MPPE1 MRM2 MRPL21 MRPL37 MRPL51 MRPS11 MRPS6 MSH2 MSH6 MTHFD1 MTHFD2 MTRFR MXD3 MYBL1 MYBL2 MZT1 MZT2B NAA50 NAP1L4 NASP NCAPD2 NCAPD3 NCAPG NCAPG2 NCAPH NCAPH2 NDC80 NDE1 NDUFA6 NDUFB11 NDUFB6 NDUFV1 NEK2 NEMP1 NET1 NFIC NIPA2 NME4 NMRAL1 NOP56 NQO2 NR2C2AP NRM NSD2 NSD3 NSMCE4A NUCB2 NUCKS1 NUCLEOLIN NUDT1 NUDT15 NUDT21 NUDT5 NUF2 NUP107 NUP155 NUP160 NUP50 NUP58 NUP62 NUSAP1 NXT1 OBI1 OGG1 OIP5 ORC6 OSBPL8 OXCT1 P4HB PA2G4 PAF1 PAFAH1B3 PAICS PAK1 PARP1 PBK PCBP1 PCLAF PCMT1 PCNA PCNT PDAP1 PDS5B PEG10 PELO PFKL PFN1 PGAM1 PHF19 PHGDH PHIP PIGQ PIMREG PIN1 PIP4P2 PKMYT1 PLSCR1 PMF1 PNKP PNN POC1A POLA1 POLA2 POLD1 POLD2 POLD3 POLE4 POLQ POLR2I POLR3K POP7 PPDPF PPIF PPIG PPP1CC PPP2R3C PRADC1 PRC1 PRDX2 PRIM2 PRKDC PRPF19 PRPF31 PRPF38A PRPF4 PRPS2 PRR11 PRTFDC1 PSIP1 PSMA3 PSMC3 PSMC3IP PSMC5 PSMD1 PSMD14 PSMD2 PSME2 PSME3IP1 PSMG1 PSMG3 PSRC1 PTBP1 PTGES3 PTN PTTG1 PYCR2 RAB8A RABEP1 RAC1 RACGAP1 RAD1 RAD18 RAD21 RAD23A RAD51 RAD51AP1 RAD51C RAD51D RAD54L RALY RAN RANBP1 RARRES2 RBBP4 RBBP7 RBBP8 RBFA RCC1 RDX RECQL RFC1 RFC2 RFC4 RFC5 RHEB RIF1 RLIG1 RMI1 RNASEH2A RNASEH2B RNASEH2C RNF126 RNF138 RNF168 RNF216 RNF26 RNF4 RNPS1 RPA1 RPA2 RPA3 RPL22L1 RPL39L RPN2 RPP30 RRM1 RRM2 RTKN2 SAAL1 SACK1D SAE1 SAP30BP SCARA3 SDC2 SDHA SENP1 SEPTIN10 SEPTIN11 SEPTIN7 SEPTIN9 SET SF3A3 SF3B2 SFPQ SFXN1 SGCB SGO2 SH3GL1 SHCBP1 SIVA1 SKA1 SKA2 SKA3 SLC20A1 SLC25A1 SLC25A24 SLC25A5 SLC3A2 SLC43A3 SLC5A6 SLF1 SMARCA4 SMARCB1 SMARCC1 SMC1A SMC2 SMC3 SMC4 SMC6 SMCHD1 SMG9 SMPD4 SMS SNAI1 SNAI2 SNRNP40 SNRNP48 SNRNP70 SNRPA1 SNRPB SNRPD1 SNRPD3 SNRPG SNX5 SPAG5 SPC24 SPC25 SPECC1 SREK1 SRGAP2 SRP9 SRRM1 SRRT SRSF1 SRSF10 SRSF11 SRSF2 SRSF3 SRSF4 SRSF7 SSRP1 STIP1 STK25 STMN1 SUMO3 SUPT16H SUV39H2 SUZ12 SYNCRIP TACC3 TAF15 TAF1B TAGLN2 TALDO1 TARDBP TCEAL3 TCEAL7 TCEAL9 TCERG1 TEDC1 THRAP3 THUMPD2 TIMELESS TIPIN TK1 TMEM106C TMEM109 TMEM237 TMEM97 TMPO TMSB15A TMSB15B TNPO3 TOE1 TOP2A TOPBP1 TOR1A TPI1 TPM2 TPR TPX2 TRA2B TRAF2 TRAIP TROAP TTF1 TTK TUBA1B TUBA1C TUBB TUBB4B TUBB6 TUBG1 TUSC3 TYMS U2AF1 U2SURP UBA2 UBE2C UBE2I UBE2N UBE2S UBE2T UBQLN2 UBR7 UBTD2 UCK1 UFD1 UMPS UPF3B UQCRQ USP1 USP48 VAPB VCAM1 VDAC3 VRK1 WDHD1 WEE1 WIPF1 XPO1 XRCC5 XRCC6 YBX1 YEATS4 YWHAQ YY1 ZC3H14 ZNF22 ZNF738 ZNF93 ZWILCH ZWINT
Column: pone.0270380.s003.xlsx-cluster7-GeneSymbol

Genes (706): AAAS AASS ACADVL ACSL3 ACTL6A ACTN4 ACTR1A ACTR2 ACTR3 ACTR6 ADD3 AKAP13 ALDH16A1 ALDH7A1 AMZ2 ANLN ANP32A ANP32B ANP32E APOBEC3B ARHGAP11A ARHGEF12 ARL1 ARL16 ARL6IP1 ARPC5 ASF1B ASPM ATF2 ATP6V1D AUP1 AURKA AURKAIP1 AURKB AZI2 B4GALT4 BABAM1 BARD1 BBS4 BCCIP BCL2L12 BIRC2 BIRC5 BLOC1S1 BMPR2 BRD8 BTG3 BUB1 BUB1B BUB3 BZW1 C12orf57 C21orf58 C22orf39 C2orf69 CABYR CALM2 CALM3 CALR CAPRIN2 CBX1 CBX3 CBX5 CBY1 CCAR1 CCDC167 CCDC34 CCDC59 CCDC77 CCDC82 CCDC88A CCN4 CCNA2 CCNB1 CCNB2 CCNG1 CCNG2 CCNK CCT2 CCT5 CD164 CD59 CD9 CD99 CDC20 CDC25B CDC25C CDC27 CDCA2 CDCA3 CDCA5 CDCA8 CDK1 CDK5RAP2 CDKN1B CDKN3 CENPA CENPE CENPF CENPH CENPM CENPN CENPT CENPW CEP135 CEP170 CEP192 CEP295 CEP350 CEP55 CEP57L1 CEP63 CEP70 CEP78 CGGBP1 CHTF8 CIT CKAP2 CKAP2L CKAP5 CKS1B CKS2 CLIC1 CLIC4 CLINT1 CNIH4 CNN3 CNOT7 COA5 COMMD4 COPS6 COX8A CPAP CPSF6 CRYZ CSNK1A1 CWC25 CWC27 CYB5R3 DBF4 DCAF7 DCP1A DCPH1 DCTN3 DCUN1D5 DCXR DDAH1 DDAH2 DDX1 DDX39A DECR1 DEK DENR DEPDC1 DHRS7 DIAPH3 DKC1 DKK1 DLAT DLGAP4 DLGAP5 DMAP1 DNAJC8 DNAJC9 DPP8 DR1 DTYMK DYNLL1 DZIP3 ECI2 ECT2 EDNRA EEF1AKMT2 EIF1AX EIF1B EIF2S1 EIF2S2 EIF4G2 EIF4H ENC1 ERAL1 ERH ESCO2 ETAA1 EWSR1 EXOSC8 EZH2 FAABTP FADD FADS2 FAF2 FAM111A FAM13B FAM204A FBLIM1 FBXO21 FBXO5 FCHO2 FGFR1OP2 FKBP2 FOXM1 FSTL1 FUBP1 G2E3 GABPB1 GGH GLUL GMPS GNAI3 GNB4 GNG5 GON4L GORASP2 GPC2 GPSM2 GPX4 GPX8 GSK3B GSPT1 GTF2A2 GTF3C6 GTSE1 H1-3 H2AC20 H2AJ H2AX H2AZ1 H2AZ2 H2BC9 H4C3 HACD3 HACL2 HDAC2 HDGF HECTD1 HEXIM1 HIGD1A HJURP HK1 HMG20B HMGA2 HMGB2 HMGB3 HMGN1 HMGN2 HMGN3 HMGXB4 HMMR HNRNPA0 HNRNPA2B1 HNRNPA3 HNRNPH1 HNRNPH3 HNRNPK HNRNPM HNRNPR HNRNPUL1 HOXC9 HP1BP3 HSD17B11 HSP90B1 HSPA4 HTR2B HYI HYLS1 IDI1 IFT22 IFT46 IGF2BP3 IK IKBIP ILF2 ILK INCENP IP6K2 IPO5 ISCU ISOC2 ITGA4 ITGAE ITGB3BP ITPRID2 JPT1 KBTBD2 KCNE4 KCTD9 KHDRBS1 KIAA0586 KIF11 KIF15 KIF18A KIF18B KIF20A KIF22 KIF23 KIF2A KIF2C KIF4A KIF5B KIFBP KIFC1 KMT5B KPNA2 KPNA4 KPNB1 KRAS KYAT3 LAMTOR2 LAPTM4A LASP1 LBR LCMT1 LDHA LEO1 LEPROTL1 LGALS1 LLPH LMNA LMNB1 LMNB2 LMO4 LMO7 LRR1 LSM1 LSM3 LSM4 LSM5 LSM6 LUZP1 LYRM7 MACF1 MAD2L1 MAD2L2 MAGED2 MAGOH MAGOHB MANF MAP1B MAP4K4 MAP4K5 MAPKAP1 MAPRE1 MARCKS MDH1 MED10 MED7 MELK METAP2 MEX3A MICOS10 MID1 MIS18A MKKS MLF2 MLH1 MLST8 MND1 MORF4L1 MORF4L2 MRPL13 MRPL36 MRPL47 MRPL51 MRPS18B MRPS18C MTDH MTERF4 MTMR6 MXD3 MYH10 MZT1 MZT2B NAA38 NAE1 NBPF1 NBPF10 NCAPD2 NCAPG NCAPG2 NCAPH NDC80 NDE1 NDFIP1 NDUFA2 NDUFAF3 NDUFV1 NEK2 NFYB NIF3L1 NIPBL NIPSNAP2 NKTR NOL7 NONO NRM NSD2 NTAN1 NUCB1 NUCKS1 NUDCD2 NUDT1 NUF2 NUP35 NUP37 NUP50 NUSAP1 NXF1 ODF2 OIP5 ORC6 P4HA2 PAPOLA PBK PCBD2 PCLAF PCM1 PCMT1 PDAP1 PDCD5 PDGFRA PDIA4 PEA15 PELO PFDN1 PFDN2 PGK1 PGM3 PHF19 PHF20 PHGDH PHIP PIF1 PIMREG PIP4P2 PITPNB PLEKHJ1 PLIN3 PLK1 POC1A POLR2B POLR2J POLR2K POP7 POR PPIG PPIL1 PPIL3 PPP1CC PPP2CA PPP2R5C PPP2R5E PPP4C PRADC1 PRC1 PRPF38B PRPSAP1 PRR11 PRRC2A PSIP1 PSMA4 PSMA7 PSMB2 PSMB3 PSMC2 PSMC6 PSMD1 PSMD10 PSMD14 PSMD7 PSME2 PSPC1 PSRC1 PTBP3 PTGES3 PTGR3 PTMS PTN PTTG1 PTTG1IP PWP1 PXDN QRICH1 QSER1 RAB11A RAB13 RAB1A RAB8A RAC1 RACGAP1 RAD21 RAD23B RAD51AP1 RALB RALY RAN RANGAP1 RASSF1 RB1CC1 RBCK1 RBM22 RBM8A RBMX RBMX2 RBP1 RDX REEP4 RHEB RNASEH2C RNF10 RNF26 RNF34 RNF5 ROCK1 RPL26L1 RPL39L RPP30 RRM1 RRM2 RTKN2 RUVBL2 RWDD1 SACK1D SAE1 SASH1 SCD SCYL1 SDCBP SDHAF2 SDHD SEC22C SEC23A SEC63 SEPTIN10 SEPTIN11 SEPTIN7 SEPTIN9 SETD5 SF1 SFPQ SGO2 SH3GLB1 SHCBP1 SKA2 SKA3 SLC30A9 SLIRP SMARCA1 SMARCA4 SMC1A SMC2 SMC4 SMS SMTN SNAI2 SNRNP48 SNRPA1 SNRPB SNRPD1 SOX11 SPA17 SPAG5 SPC24 SPC25 SPTBN1 SQLE SREK1IP1 SRP72 SRP9 SRSF3 SSB SSRP1 STMN1 STRAP SUGP2 SUN2 SUV39H2 SYNCRIP TACC3 TADA3 TAF15 TAF9 TAGLN2 TARDBP TBC1D16 TBCD TCERG1 TCP1 TCTN3 TDP1 TEDC1 TERF1 TFPI TGIF1 THOC7 THRAP3 THUMPD3 THY1 TIMM10 TIPRL TK1 TM2D2 TM2D3 TM4SF1 TM9SF2 TMBIM1 TMBIM6 TMED5 TMEM237 TMEM263 TMEM50A TMEM87A TMPO TMSB15A TMT1A TMTC3 TMUB2 TMX2 TNFRSF1A TNPO1 TNRC6B TOP1 TOP2A TPM4 TPR TPRKB TPX2 TRA2B TRAIP TRIM59 TROAP TSEN15 TSNAX TTC1 TTK TUBA1A TUBA1B TUBA1C TUBB TUBB2A TUBB4B TUBB6 TUBG1 TWSG1 TXN TXNDC12 TXNL1 TYMS U2AF1 UACA UBE2C UBE2D2 UBE2K UBE2L3 UBE2S UBE2T UNC50 UPF3B USP1 USP13 USP14 USP22 USP33 USP48 VAMP7 VANGL1 VBP1 VCP VDAC3 VEZF1 VMP1 VPS26A VPS29 VPS35 VRK1 WAPL WBP11 WBP4 WDFY1 WDR41 WSB1 XPO1 XRCC4 XRCC6 YBX1 YIF1B YLPM1 YTHDF2 YWHAB YWHAQ YY1 ZCCHC10 ZCCHC17 ZFC3H1 ZMYND8 ZNF302 ZNF326 ZNF503 ZNF518B ZNF680 ZNF706 ZNF714 ZNF830 ZNF92 ZNF93 ZWILCH ZWINT
Column: pone.0270380.s003.xlsx-cluster8-GeneSymbol

Genes (193): ACTA2 ACTN1 ADD1 ADISSP AGRN AK1 ALKBH7 AOPEP AP3S1 ARHGEF17 ARID5B ATF3 ATP1B1 ATP5F1E ATP5MC2 ATP8B1 AURKAIP1 BAG1 BCAR1 BGN BZW2 C12orf57 C1orf54 CALD1 CCN4 CD248 CD55 CD63 CDC42BPA CFL1 CHCHD6 CHD4 CLDND1 CLIC4 CNN3 COL4A1 COL4A2 COL4A5 CRIP2 CRIPT CRY1 CSRP2 CWC15 CXXC5 DBI DGKH DNAJA1 DTX3 DYNLL1 EBF1 EDNRA EMCN ENG ENPP2 EPS8 ERGIC3 F2R FARP1 FHL2 FILIP1L FIS1 FKBP1B FN1 FRZB GEM GNAS GNL1 GNPTAB GOLIM4 GPRC5C HDAC5 HERC1 HES1 HTR2B ID1 ID3 IGFBP7 IRAG1 ISYNA1 ITGA1 ITGB1 JMJD6 KCNE4 KCNJ8 KCNMB1 KCTD9 KLHDC8B LASP1 LHFPL6 LIMA1 LIMD2 LMNA LMO4 MAGED2 MAP1LC3A MCAM MDK MFGE8 MGP MGST3 MLF1 MOB4 MPG MRTFB MSRB3 MTHFD2 MYC MYL9 MYLK NAPG NECTIN2 NEO1 NMT2 NSMCE1 NT5DC2 OAZ2 OSBPL1A PABIR1 PCDH9 PDE1A PDGFA PDGFRB PDLIM1 PFN1 PGF PGM2 PHLDB3 PIEZO2 PIH1D1 PIP4P2 PLEKHH3 PLS3 POMP PPARG PPFIBP1 PPP1R12A PRELID3B PSMD4 PTGER2 PTPN12 RAB31 RAP1B RBP1 RFTN1 RGL2 RHOC RILPL2 RNF24 ROCK1 SELENOW SEPTIN11 SERPINH1 SHMT2 SLC25A5 SLC8A1 SMAP1 SNAI2 SNAP29 SOCS2 SPNS1 SPTBN1 SSBP2 STING1 STK17B SYNE1 TAX1BP1 TBC1D1 TBPL1 TBX2 TBX3 TGFB1I1 TGFB2 THY1 TMEM204 TNFRSF12A TPM1 TPM2 TPM4 TRO TSC22D1 TSC22D4 TUBA1A TXNL1 UACA UAP1 UBA2 UBE2E2 UBE2J1 UNC5B USP53 VASN WSB2 ZFHX3
Column: pone.0270380.s003.xlsx-cluster9-GeneSymbol

Genes (139): ACTA2 ADAMTS5 AGPS ARID5B ARPC5 BEX3 C12orf57 C1S CABIN1 CADM1 CAVIN1 CCDC50 CCDC8 CCN1 CDC42EP3 CDC42EP4 CDCA7L CDH2 CDK6 CLDN11 CLDND1 CNN2 COL6A1 COL8A1 CSRP1 CXCL12 CYP1B1 DAAM2 DEPP1 DHRS3 DKK1 DNAJB4 DST EGR1 EMCN EPB41L2 FABP5 FAP FGF7 FHL2 FILIP1L FMNL2 FST GABARAPL1 GCC2 GDNF GLIPR1 GNAS GNG12 H1-0 H2AC6 H2BC12 H2BC5 HERPUD1 HMGN3 HOXA3 HOXC10 HSD17B11 HTR2B ID2 IFI16 IFITM2 IFITM3 IFT57 IGF2 IQCB1 ISLR ISYNA1 ITGA4 ITPRID2 KCNE4 KIF2A LDB2 LIMA1 LMO4 LY6E MAGED2 MATN2 MDFI MEIS1 MEIS2 MEST MFAP2 MFAP4 MMP2 MOXD1 MYH10 MYL9 NPC2 NR2F1 NR2F2 NRP1 NUDT10 NUDT9 OLFML3 PBX1 PDE1A PDLIM7 PDZRN3 PGRMC1 PHACTR2 PIK3R1 PLAGL1 PLD3 PLSCR1 PNMA8A POSTN PPP1R12B RARRES2 RNF24 ROR1 RPL22L1 SELENBP1 SELENOM SERTAD1 SH3BGRL SHISA3 SLC8A1 SPECC1 SSR2 STAT3 STRA6 TAGLN TBX3 TCEAL9 TCF12 TCF4 TGFB1I1 THRA THUMPD1 TMEM43 TNFAIP8 TPBG TPM1 TPM2 TPM4 UBE2E3 ZFP36 ZNF593
Column: pone.0270380.s003.xlsx-cluster10-GeneSymbol

Genes (215): ACTN1 ADM AKAP12 ALCAM ANGPT1 ANTXR2 ANXA6 ARHGAP29 ARLN ATP2B1 BASP1 BCAS3 BGN BLCAP BNIP3L C12orf57 C1orf198 CALD1 CALU CCBE1 CCN1 CCN2 CCN4 CD248 CDC42EP1 CDH11 CDK6 CNN2 CNN3 COL3A1 COL4A1 COL4A2 COL5A2 COL6A2 COL6A3 COPS4 COXFA4 CTSC DDAH1 DDR2 DLC1 DNAJA4 DNAJB4 DUSP1 DUSP4 EBF1 ECM1 EDNRA EFEMP2 EGFR EGR1 EIF3F EIF3M EML4 ENAH ENC1 ENPP1 EPB41L2 ESD FAM3C FBLIM1 FBLN5 FBN2 FBXL7 FERMT2 FEZ2 FLNA FLRT2 FSTL1 G0S2 GNG12 GSTA4 GSTM3 GULP1 H2AJ H2BC12 HDDC2 HMCN1 HMGN3 HNRNPA1L2 HSPA2 ID2 ID3 IFI27L2 IGF2 IRS1 ITGA1 ITPRID2 KANK2 KCNJ8 LAMA2 LBH LDLR LGALS1 LIMA1 LITAF LPAR1 LRRC17 LTBP4 MAGED2 MARCKS MDFI MDK MEIS1 MFAP4 MLLT11 MMP2 MOXD1 MPDZ MRPL18 MSRB3 MYH10 MYL9 MYLK NBPF10 NEXN NID1 NOTCH2 NR2F2 NTM OLFML3 OST4 OSTC PAG1 PALLD PARVA PAWR PBX3 PCDH18 PCDH9 PCOLCE PDGFRA PDLIM1 PDLIM2 PDLIM7 PDS5B PELO PFN2 PHACTR2 PHF6 PHPT1 PIP4P2 PJA1 PLAT PLK2 PLPP1 PLS3 PPP1R15A PRICKLE1 PRSS23 PTEN PTK7 PTN PXDN QPRT RAB13 RAB34 RAI14 RBM3 RBMS1 RBP1 RHOBTB3 RND3 RRBP1 S100A11 SDC2 SEC61B SEMA3A SEMA5A SEPTIN11 SEPTIN6 SEPTIN7 SERPINH1 SESN3 SFRP1 SH3BGRL SKIL SLC20A2 SLC2A3 SNAI1 SNAI2 SPIN4 SRPX SRPX2 SSR3 SYNE1 TAGLN TCEAL7 TCEAL9 TCF12 TCF21 TEAD3 TGFB1I1 TGFBI THBS1 TJP1 TMEM98 TMOD3 TNC TNFSF15 TNS2 TPM1 TPM2 TPM4 TRERF1 UACA UXS1 VCAN VCL VIM VMP1 WNT5A ZCCHC24 ZEB2 ZFAND2A
Column: pone.0270380.s003.xlsx-cluster11-GeneSymbol

Genes (240): ACTN4 ADAMTS5 ADGRA2 ADM AEBP1 AKAP12 ANGPT1 ANXA6 APPBP2 ARLN ARMCX3 ASPN ATXN1 BDH2 BGN BMP4 BNIP3L BUD13 C12orf57 C1orf122 C1orf198 CACYBP CALD1 CCBE1 CCL2 CCN1 CD248 CD63 CDH11 CDK6 CDKN1C CERT1 CFH CNN2 CNN3 COL1A1 COL1A2 COL3A1 COL4A1 COL5A1 COL5A2 COL6A1 COL6A2 COL6A3 COPS4 CPE CTSC CTSK CXCL12 CYBRD1 DACT3 DDIT4 DLC1 DNAJB4 DST DSTN DUSP1 EBF1 EDNRA EEA1 EFEMP2 EGFR EGR1 ELN EMCN EML4 EPB41L2 F2R FABP5 FBLIM1 FBLN5 FBN1 FBN2 FHL2 FILIP1L FLNA FLRT2 FMOD FN1 FRMD4A FSTL1 FZD1 G0S2 GADD45B GATA6 GEM GNG12 GULP1 H2AJ H2BC5 HEPH ID3 IFI27L2 IFITM2 IFITM3 IGF2 IL11RA IL6ST ITGB1 ITSN1 JUNB KANK2 KCNJ8 KIAA1217 KLF10 LAMA2 LAMB2 LBH LDB2 LEPROT LGALS1 LHFPL6 LPAR1 LRP1 LRRC17 LSAMP LTBP4 MAGED2 MARCKS MATN2 MBNL2 MDFI MDK MEIS2 MFAP4 MGMT MME MMP2 MOXD1 MRPL18 MYH10 MYL12B MYL9 NBEA NBPF10 NEXN NFKBIA NID1 NOTCH2 NR2F2 NR4A1 NRP1 OLFML3 PAG1 PARVA PBX1 PCDH18 PCDH9 PCOLCE PDGFRA PDGFRB PDLIM1 PDLIM2 PDLIM7 PDS5B PELO PFN2 PKDCC PLAC9 PLAGL1 PLPP1 PLSCR1 PLXNB2 PPARG PPIC PPP1R14A PPP1R15A PPP3CA PRSS23 PTGIS PTK7 PTN PXDN QPRT RAB31 RAB34 RAI14 RBMS1 RBMS3 RBP1 RFTN1 RND3 RRBP1 RTL8C RUNX1T1 S100A11 SEC31A SELENBP1 SENP7 SEPTIN11 SEPTIN7 SERPINE2 SERPINH1 SERTAD1 SEZ6L2 SHISA3 SHISA4 SLIT3 SMARCA1 SNAI1 SNAI2 SPARC SSPN ST6GALNAC3 STAT3 SYDE1 TAGLN TCEAL9 TCF21 TCF7L2 TENT5A TGFB1I1 THBS1 THSD4 TLN1 TMOD3 TNC TNFAIP2 TNFAIP3 TNFAIP8 TNS2 TNS3 TPM1 TPM2 TPM4 TSHZ3 TSPYL2 TWSG1 UACA UNC5B VCAM1 VCAN VCL WRN ZBTB20 ZC3H11A ZEB2 ZFAND2A ZFP36 ZFP36L1
Column: pone.0270380.s003.xlsx-cluster12-GeneSymbol

Genes (24): AKR1B1 BCAT1 CITED4 CLIP1 CNKSR3 GGCT HMGA1 KCTD12 LATS2 MEST MYO6 RPL37 RPS10 RPS20 RPS21 RPS3 SAMD4A SCOC SLIT2 STK17A STXBP6 TBC1D9 TGM2 TWIST1
Column: pone.0270380.s004.xlsx-CnT_Wilms-GeneSymbol
Caption: a list of all genes expressed in Wilms cell lines (<1000) are found in **S3 Table**  Genes expressed in Wilms cell lines (<1000) from all Hochane clusters.(XLSX)  Click here for additional data file

Genes (112): ABHD11 ALAS1 ANXA3 AQP2 ARIH1 ARL4C ATF3 ATP2A2 AVPI1 BBLN BLVRB BTG2 CAPG CD9 CDK2AP2 CDKN1A CDKN2AIP CLU COX17 CSTB CTNND1 CYB5A CYCS DECR1 DNAJB11 EMX1 EPHA2 ERRFI1 FAM107B FDX1 FOSL1 FOSL2 GDF15 GLIS3 GMNN GPRC5C GSTM3 GSTP1 H1-2 HEBP2 HERPUD1 HIP1R HOXB6 HSPA5 IDI1 IDS IQGAP1 IRS2 ITPKC IVNS1ABP KLF5 KLF6 KRT18 KRT19 KRT7 KRT8 LASP1 LDLR LGALS3 LPIN1 LRRFIP1 MAFF MCL1 MKNK2 MLF1 NMB PER1 PERP PHLDA2 PIM3 PLP2 PNP PNRC2 PPDPF PRKAG2 PRKCA PRPS2 PTP4A1 PTP4A2 QPCT RALBP1 RAPGEF2 RDH10 RPL41 RTN4 S100A11 S100A2 S100A6 SCPEP1 SDF2L1 SELENOK SERP1 SH3GLB2 SLC25A33 TES TMED5 TMEM51 TNFRSF12A TOR1AIP2 TRAF4 TRIB1 TUBA4A TUFT1 UQCRQ VPS37B WEE1 XBP1 ZC3H12A ZFAND5 ZFP36 ZFP36L1 ZNF593
Column: pone.0270380.s004.xlsx-UBCD-GeneSymbol
Caption: a list of all genes expressed in Wilms cell lines (<1000) are found in **S3 Table**  Genes expressed in Wilms cell lines (<1000) from all Hochane clusters.(XLSX)  Click here for additional data file

Genes (155): ABLIM1 ACADVL ACO2 AGPAT2 AKAP1 ALDOA ANXA11 AP1M2 AP1S1 AP2A2 ASPH ATP1A1 ATP1B1 ATP5F1B ATP5F1D ATP5MC1 ATP5MC3 ATP5MG ATP5MK ATP5PD ATP5PF ATP5PO ATP6V0E1 ATP6V1A BOLA3 C12orf75 CA12 CBR1 CCDC24 CHCHD10 CNPPD1 COL18A1 COL6A1 COMMD6 COQ9 COX4I1 COX5A COX5B COX6B1 COX7B COX7C COX8A CYB5R1 CYFIP2 DDAH1 DHCR24 DNAJC4 EIF3K ERBB2 ERF FABP3 FAM162A FAM171A1 FGF9 FLNB FNIP2 GLRX GOT1 GPI GSTK1 HDDC2 HIBADH HINT2 HOOK2 HOXA7 HOXD8 HOXD9 IDH2 IER3 IGFBP3 IRF2BP2 KCTD1 KIAA1217 LAMA1 LDHB LGR4 LIMCH1 LMBRD1 LNPEP LRBA LTBP3 MAN2A1 MAPKAPK3 MCRIP2 MGLL MICOS13 MNT MOCS2 MRPL12 MRPL33 MRPL34 MRPL41 MRPS33 MRPS6 MT1E MYO9A NAXE NCOA1 NDUFA1 NDUFA12 NDUFB1 NDUFB3 NDUFB5 NDUFS7 NDUFS8 NDUFV1 NDUFV3 NEDD4L NEFL NTN4 NUDT4 OGDH OXCT1 PALM PATZ1 PDXK PFKM PGAP6 PKP4 PLEKHJ1 PLXNB1 POU3F3 PPIC PRDX5 PRKAB1 PTPRF QKI SDC4 SDSL SERINC2 SHROOM3 SLC20A1 SLC25A23 SLC25A39 SLC25A5 SLC25A6 SLC44A2 SLC4A2 SNX29 STARD10 SUCLG1 TEX264 THAP4 TJP2 TOM1L1 TOMM7 TPST2 TRIM2 TUBB2B UBA1 UPP1 UQCR11 UQCRB UQCRH ZMAT3
Column: pone.0270380.s004.xlsx-DTHL-GeneSymbol
Caption: a list of all genes expressed in Wilms cell lines (<1000) are found in **S3 Table**  Genes expressed in Wilms cell lines (<1000) from all Hochane clusters.(XLSX)  Click here for additional data file

Genes (16): BCAS3 BIVM CDH6 CEBPD CETN2 DNALI1 EMX2 ID1 JAG1 KIF9 NUAK2 PCSK1N PIERCE1 STAT1 TFPI2 TGIF1
Column: pone.0270380.s004.xlsx-SSBpr-GeneSymbol
Caption: a list of all genes expressed in Wilms cell lines (<1000) are found in **S3 Table**  Genes expressed in Wilms cell lines (<1000) from all Hochane clusters.(XLSX)  Click here for additional data file

Genes (204): ACVRL1 ADAM15 ADCY4 AFAP1L1 AKT1 AMOTL1 AP1S2 AP2S1 APOLD1 APP ARHGAP29 ARHGEF15 ARHGEF7 ASAP1 B2M B4GALT1 BTN3A2 C11orf96 C1orf54 CALM1 CAV1 CAVIN1 CAVIN3 CCDC85B CCL2 CD109 CD81 CDC37 CLEC14A CLIC1 COL15A1 COL4A2 CPNE2 CRIP2 DCHS1 DEPP1 DGKZ DHRS3 DOCK6 DUSP6 DYSF ECE1 EDIL3 EEF1D EEIG1 ELK3 EMCN EMP1 ENG EPAS1 ERAP2 ETS1 ETS2 EXOC3L2 FCGRT FKBP1A FLI1 FLT1 FMNL2 FN1 FRMD4A FSCN1 GARRE1 GGT5 GNAI2 GNG11 GSDMD GUK1 GYPC HAPLN1 HBEGF HDAC7 HEG1 HLA-A HLA-B HLA-C HLA-E HOMER3 HPCAL1 HSPB1 HYAL2 ICAM1 ICAM2 IFI16 IFITM2 IFITM3 IGFBP4 IGFBP5 IL32 IL6ST INPP1 IRF1 IRF9 IRX3 ISG15 ITGA5 ITGA6 JAK1 JCAD KCNK6 KHDRBS3 KIFC3 KLF2 KLHL5 LDB2 LIMS2 LRRC32 LTBR LUZP1 LXN MALL MAP3K11 MAP4K4 MAPK3 MARCKS MGST2 MPRIP MSN MYL12A NAA10 NCOA7 NFKBIZ NPDC1 NR3C1 NRP2 PARVB PDIA5 PEA15 PIEZO2 PKN1 PLXND1 PMP22 PRCP PREX1 PRKD2 PROCR PSMB8 PSMB9 PTPRM RAB13 RASAL2 REEP3 RFLNB RGL2 RGS16 RHOC RHOJ RNF213 RPL32 RPL36 S100A10 S100A16 SASH1 SDCBP SEC14L1 SELENON SERPINB6 SGK1 SH3BP5 SHC1 SIGIRR SLC27A3 SLC2A3 SLC66A2 SMAGP SMTN SNX3 SNX9 SOCS2 SOCS3 SOX17 SOX18 SP100 SPTBN1 STING1 STOM TACC1 TBXA2R TCF4 TEK TFPI TGFBR2 THY1 TLE5 TLNRD1 TM4SF1 TMEM109 TMEM204 TMEM44 TMEM47 TMSB10 TNFRSF14 TP53I11 TPM3 UACA UBTD1 USP31 UTRN VAMP5 VAT1 WARS1 WWTR1 YME1L1 ZC3HAV1
Column: pone.0270380.s004.xlsx-end-GeneSymbol
Caption: a list of all genes expressed in Wilms cell lines (<1000) are found in **S3 Table**  Genes expressed in Wilms cell lines (<1000) from all Hochane clusters.(XLSX)  Click here for additional data file

Genes (149): ABHD14B ACAA1 ACAA2 ACAT1 ACOT13 ACSF2 AGPAT3 AGT AIG1 AK4 AKR1A1 AKR1C3 ALDH6A1 AMN ANPEP ANXA4 APOE APOM ARHGAP18 ASAH1 ASS1 ATP5IF1 ATP5ME ATP5MJ ATP6V1F BICC1 BIN1 BKGD BNIP3 C1QTNF3 CAT CES2 CISD1 CLPTM1L CLTC COMMD8 CRLS1 CRYL1 CRYZ CTSA DAB2 DBI DCXR DDT DDX10 DECR2 DHRS1 DSEL EPS8 EPS8L2 ESRRA ETFB FAHD1 FAM20C FARP1 FTL GALE GALK1 GALM GAMT GGH GLS GPR137B GPX4 HEXB HMGCL HSD17B14 HSPE1 IMPA2 ISOC2 JUND KCNJ15 KGD4 LACTB2 MAF MDH1 MET METTL9 MIA2 MORN2 MPST MRPL32 MRPS25 MSRA MSRB2 MST1 NDFIP2 NDUFA2 NDUFC1 NIT2 NOP10 NOX4 NQO2 NUDT14 OCIAD2 PCYT2 PEPD PFDN5 PICALM PLEKHA1 PMM1 PPARA PPP1R16A PRELID1 PRR13 PSAT1 PSMA2 PTGR1 RIDA RIPK4 RNF130 RNF181 RPS27L RPS28 SAT2 SERPINF1 SETD3 SLC16A4 SLC25A1 SLC2A4RG SLC37A4 SLC39A4 SLC4A4 SLC5A2 SLC6A19 SLC6A8 SNX5 SORBS2 SPATS2L SPP1 STRADB STX3 TCEA3 TECR TIMM13 TM7SF2 TMEM150A TMT1A TPMT TPP1 TPT1 TRAPPC2L TUBB4B TUBG1 TXN TXNDC17 UGCG VMP1 ZDHHC9
Column: pone.0270380.s004.xlsx-ErPrT-GeneSymbol
Caption: a list of all genes expressed in Wilms cell lines (<1000) are found in **S3 Table**  Genes expressed in Wilms cell lines (<1000) from all Hochane clusters.(XLSX)  Click here for additional data file

Genes (6): FGF7 NUPR1 RPL24 RPS12 TAGLN TPBG
Column: pone.0270380.s004.xlsx-ICa-GeneSymbol
Caption: a list of all genes expressed in Wilms cell lines (<1000) are found in **S3 Table**  Genes expressed in Wilms cell lines (<1000) from all Hochane clusters.(XLSX)  Click here for additional data file

Genes (139): ADAM12 AKAP12 ANGPT1 ANTXR1 APCDD1 ASPN ATP2B1 BASP1 BOK C1R C1S CALU CCBE1 CCS CDC42EP5 CDH11 CDK6 CHST2 CLDN11 CLEC11A CLMP CNN2 CNOT4 CNRIP1 COL1A1 COL1A2 COL3A1 COL4A1 COL5A1 COL5A2 COL6A2 COL6A3 COLEC12 COPS4 COX7A1 CRTAP CTSC CYP1B1 DCN DDR2 DLC1 ECM1 EDNRA EFEMP2 EHD2 ENPP1 EXTL2 FAM3C FBLIM1 FBLN5 FBN1 FBN2 FKBP7 FLRT2 FMOD FSTL1 FZD1 GPX8 HIC1 IFI27L2 ISLR KANK2 KIF26B LAPTM4A LBH LMO4 LRP1 LRRC17 LUM MATN2 MDFI MEIS1 MFAP2 MFAP4 MMP2 MOXD1 MYLK NEXN NFIA NID1 NR2F2 NRP1 NTM OAF OLFML3 PAWR PBX1 PCDH18 PCOLCE PDGFRA PDS5B PFN2 PHACTR2 PLAC9 PLAT PLEKHA5 PLK2 PPP1R14A PRICKLE1 PRSS23 PTK7 RBP1 RHOBTB3 RPL30 RPS16 RPS8 RRBP1 SELENBP1 SELENOM SEMA3A SEMA3C SERPINE2 SESN3 SFRP1 SH3BGRL SMARCA2 SNAI1 SNAI2 SOCS1 SPON1 SSR2 SYNPO2 TBX3 TGFBI THSD4 TIMP3 TMEFF2 TMX4 TNC TNFAIP8 TPD52L1 TRIL TRPS1 TTC3 VCAN WLS WNT5A WSB1 ZEB2
Column: pone.0270380.s004.xlsx-ICb-GeneSymbol
Caption: a list of all genes expressed in Wilms cell lines (<1000) are found in **S3 Table**  Genes expressed in Wilms cell lines (<1000) from all Hochane clusters.(XLSX)  Click here for additional data file

Genes (140): ACTN1 ASPM ATAD2 AURKB BCAP29 BCL7C BIRC5 BRCA1 BUB3 C12orf57 C21orf58 CALM3 CARHSP1 CCDC34 CDC45 CDCA5 CDCA7L CDCA8 CDK1 CDKN2C CDKN3 CDT1 CENPE CENPH CENPK CENPM CENPN CHEK1 CKAP2L CKAP5 CNPY4 CNTLN COL12A1 CPAP CYBRD1 DEPDC1 DIAPH3 DNAJC9 DSN1 DTL DUT E2F1 EMILIN1 EMP2 EZH2 FABP5 FANCG FBLN1 FBXO5 FST FUS GLO1 GNB4 GPSM2 H2AX H2AZ2 HELLS HMGN2 HMGXB4 ITGA4 KIF15 KIF20A KIF22 KIF23 KIF2C KIFC1 KNL1 KPNA2 LDHA LGALS1 LMNB1 LMNB2 MBD4 MCM4 MELK MIS18BP1 MKI67 MXD3 MYH10 NCAPD2 NENF NUCKS1 NUDT1 NUF2 PCLAF PCNA PELO PLSCR1 POC1A PRC1 PRTFDC1 PSMC3IP PSRC1 PTN RACGAP1 RAD51 RAD51AP1 RAI14 RARRES2 RBM14 RGL1 RNASEH2A RNASEH2B RPL39L RRM1 RRM2 SAC3D1 SAE1 SCARA3 SCARF2 SGO2 SHCBP1 SIVA1 SKA3 SMC2 SMC4 SPAG5 SPC24 SPC25 SRPX TACC3 THBS1 TIMP2 TK1 TMEM106C TMSB15A TOP2A TPM4 TUBA1B TUBA1C TUBB TUBB6 TYMS UBE2T USP1 UXS1 VCAM1 ZNF93 ZWILCH ZWINT
Column: pone.0270380.s004.xlsx-IPC-GeneSymbol
Caption: a list of all genes expressed in Wilms cell lines (<1000) are found in **S3 Table**  Genes expressed in Wilms cell lines (<1000) from all Hochane clusters.(XLSX)  Click here for additional data file

Genes (126): ABL2 ADA ADISSP ANKRD28 ANXA1 ARHGDIB ARL5B ARPC1B ARPC3 ARRB2 ATG3 BCL2A1 BID BRI3 CARD16 CASP1 CASP4 CD36 CD44 CD68 CD83 CEBPB CFLAR CKLF CNPY3 COTL1 CREM CST3 CTSZ CYBA CYRIA CYRIB DPP7 DRAM2 DUSP5 EEF1B2 EFHD2 ELF1 ELL2 EMP3 ETF1 FAU FCER1G FTH1 FXYD5 G0S2 GLA GLIPR1 GPSM3 GPX1 GTF2B HCLS1 HLA-DPB1 HLA-DRB1 HMOX1 HSPH1 ICAM3 IER5 IFI30 LACTB LIMD2 LY96 MAP2K3 MBP MYO9B NAMPT NFKB1 NINJ1 NMI NR4A1 NR4A3 OGFRL1 OSTF1 OTUD1 PABPC1 PDE4B PFN1 PLAUR PLIN2 PMAIP1 PPIF PPP1R18 PYCARD RAB32 RAC2 RB1 RHOG RILPL2 RIPK2 RNASET2 RPL10 RPL11 RPL13 RPL19 RPL27A RPL28 RPLP1 RPLP2 RPS14 RPS15 RPS2 RPS25 RUNX3 S100A4 SAT1 SERPINB1 SH2B3 SH3BGRL3 SLC16A3 SLC31A2 SMAP2 SOD2 SRGN STK17B STK4 SUSD3 TENT5A TGFB1 TNFAIP2 TNFAIP3 TSPO TYMP UBA52 VSIR ZNF267 ZNF385A
Column: pone.0270380.s004.xlsx-Leu-GeneSymbol
Caption: a list of all genes expressed in Wilms cell lines (<1000) are found in **S3 Table**  Genes expressed in Wilms cell lines (<1000) from all Hochane clusters.(XLSX)  Click here for additional data file

Genes (166): ACTA2 ADAMTS5 ADIPOR2 AK1 ANXA6 AP3M2 APPL1 ARID5A ATP10D ATP11B ATP5F1E BCKDHB BGN BZW2 C1orf52 CALD1 CAMK1 CAPN1 CCDC50 CD248 CD55 CD99 CDC42BPB CORO1C CPE CRIP1 CTBS CUEDC2 DACT3 DCBLD2 DGKH EBF1 EIF3D EIF3E ELN EPB41L2 EXOC7 F2R FAM120A FAM162B FAM89B FHL2 FHL3 FILIP1L FJX1 FKBP9 FLNA FNBP4 FRZB GIGYF2 GNAI1 GNAS GOLGA2 GOPC HAX1 HCFC1R1 HDAC6 HGS HIP1 HOPX HSPA2 IGF2 IGFBP7 IMPDH2 INPP4B IRAG1 ISYNA1 ITGA1 ITGA7 ITGA8 KAT2A KCNE4 KCNJ8 KLHDC8B LHFPL6 LIMA1 LMO7 LOXL2 MAGED2 MBTPS1 MCAM MFGE8 MGMT MGP MGST3 MPV17 MSRB3 MT2A MTF2 NAP1L5 NDRG3 NET1 NFAT5 NT5DC2 OAZ2 PABIR1 PDCD7 PDGFA PDGFRB PDLIM1 PDZD11 PGF PGM2 PIP4P2 PLEKHA4 POGZ POSTN PPFIBP1 PPP1R12A PPP2R5E PPP6R3 PRPF38B PSD3 RAB31 RARB RBL2 RBM5 RFTN1 ROCK1 RRAD RRN3 SELENOW SERPINH1 SKAP2 SLC35A5 SLC39A6 SLC8A1 SLIT3 SLMAP SOCS5 SOD3 SPART SSPN STX10 SYNE1 TBC1D1 TBX2 TGFB1I1 TINF2 TMBIM1 TMEM218 TMEM223 TMEM250 TMX3 TPM2 TPR TRPC4AP TSC22D1 UBA2 UBE2E2 UBTF UGGT1 UGGT2 USP34 USP53 USP8 VCL WDFY2 WDR75 WFDC1 XRN1 ZDHHC20 ZFHX3 ZMAT2 ZNF638 ZNF830
Column: pone.0270380.s004.xlsx-Mes-GeneSymbol
Caption: a list of all genes expressed in Wilms cell lines (<1000) are found in **S3 Table**  Genes expressed in Wilms cell lines (<1000) from all Hochane clusters.(XLSX)  Click here for additional data file

Paper: PMC9870146 (part 2 of 3)
